Paper: PMC5853092
Gene lists read by software from the paper's tables and supplementary files (Rummagene). Names were converted to human gene symbols, whatever the organism studied; row order is not kept.

Column: 12967_2018_Article_1445.nxml--Variables
Genes (6): CEBPA, IDH2, OCA2, DNMT3A, IDH1, NPM1
